Paper: PMC13214051 (part 2 of 2)
Gene lists read by software from the paper's tables and supplementary files (Rummagene). Names were converted to human gene symbols, whatever the organism studied; row order is not kept.

Column: pnas.2519235123.sd04.xlsx-OMM-proximal_translatome-Gene_name
Genes (1030): SLC35B4, MORC2, CTTNBP2, COASY, ITFG2, CAMSAP1, DCAF12, DNAH17, ZNF282, CHFR, MAN2A2, ARVCF, FLCN, E4F1, IMPDH1, SLC35H1, ATP13A1, MFSD12, STRN4, SMARCA4, STK11, SH2B1, BRD4, AGAP3, SYMPK, TNPO2, MAP3K11, CABLES1, LGR4, POM121, PDE8A, CEBPB, CREBZF, ANKS1A, LMF2, TMEM161A, KIAA0930, CRTC3, NECTIN1, POLE, C21orf58, CLCN6, MEX3D, NOLC1, MARK2, SLX4, ZDHHC16, HIPK2, MKNK2, CDK10, LTBP4, BRSK2, MAP2K2, SMG5, ZNF721, PRR14, TELO2, ATG9A, MED13L, ZKSCAN5, STK10, AMPD2, URI1, KMT2C, TULP4, CTNS, TEP1, VAC14, LTO1, ZSCAN29, SMPD4, UBP1, KIAA0319L, GRIPAP1, KIRREL1, MTA1, ACSF3, SAMD1, DVL3, PPP6R1, ZFYVE27, SHARPIN, RRBP1, CAND2, AGBL5, LRSAM1, LRP3, C1orf35, TNIP1, SLC9A1, SELENON, PHC3, NEURL4, SLC25A39, REV3L, BECN1, ZNF689, TRAF7, PTCH1, AKAP8L, CEP170B, DAGLB, PIDD1, INTS15, GRAMD1A, MCM3AP, GMIP, TRIP6, EPN1, MRTFA, MAPK6, SLC66A2, ENTR1, MECP2, TMEM250, KDM5C, DEAF1, PPP1R13B, ANKRD54, DYNC2I2, POU4F1, ZFP36L2, ARFGAP1, BTBD2, SLC25A22, PIP5K1C, ADAM15, HECTD3, ACP6, BLTP2, ZYG11A, FNDC3B, WDTC1, RECQL5, GTPBP2, IRAK1, AP3D1, FHOD1, DIP2A, CSNK1G2, GBF1, RAPGEF2, CNTROB, ZNF703, VEGFA, GTPBP3, SIPA1L3, IGF1R, PCED1A, LDLR, SETD1A, KDM4B, CDK16, COPS7B, FAAP100, TIAM1, FKRP, CRTC2, INPP5B, ADISSP, AHDC1, PGLS, DDX55, BRPF3, DCAF4, RAPGEF1, ERICH1, BAP1, TRAK1, CELSR3, GPAT4, SMARCD3, TCTN2, PHF21A, C19orf47, LRP10, GIGYF1, GRB10, DGCR2, SLC4A2, SNRNP70, TAOK2, TRIOBP, PYCR2, SEC16A, ZBTB40, INPPL1, AARS2, KIFC2, PKD1, CHD3, RAI1, ZNF34, CSK, RBSN, CIZ1, REPIN1, AKT1, GLI3, POLRMT, HP1BP3, SRGAP2B, AMDHD2, AGRN, LRP4, SUN2, RALGDS, MYBL1, MAPKAPK3, CIT, UBTF, ZNF778, KEAP1, KLF9, CDK5RAP3, CTDSP1, USP54, PPP1R9B, SHISA5, CTBP1, ABCA3, PAXX, ANKRD27, NELFB, CSNK1E, RBM33, CCDC85C, KIF1A, ST3GAL2, IPO13, PPIL2, TRABD, BCR, OGFR, FGFR3, RPS6KL1, FLYWCH1, MOV10, EIF2AK4, ARL10, ACAP3, CLCN7, PNKP, NDST1, KDM2A, NIPAL3, RPS6KC1, FOXK2, HSF1, PPP1R12C, KLC1, ZFAND2A, CARD8, WDR27, BRF1, GPAA1, CAMTA2, SIK3, NME3, SLC41A1, ADCY3, NCBP3, FBRSL1, UBXN11, TMEM115, ZBTB48, TAF6, SFMBT2, CTDNEP1, SIRT7, PLEKHG2, NISCH, SLC19A1, IQCE, TBX1, HOMER2, MAN2B1, FLT4, ALG12, TMEM259, CC2D1B, DZIP1, ZMIZ2, ACAD10, GON4L, RNF44, TPGS2, ABCB8, SH3PXD2A, THOC5, ERBB2, PIM3, ZKSCAN1, B4GALT3, EHBP1, KLC2, TMEM120B, GOLGA4, ANKRD13C, SPTSSA, HES4, STK40, EN2, AHI1, PUS1, PCNX3, CDC42BPB, FURIN, ANKRD52, NOL6, FBXL19, PGS1, SGSM2, B4GALT2, ABCA2, BCKDK, RMDN3, KDM6B, WDR37, DNAJC14, MIEF1, ZXDC, PIGO, STX16, NCAPH2, ZNF496, UBALD1, CBX6, ANKRD10, MAD1L1, RHOT2, TRIM52, WDR55, MBD3, ANKIB1, ZNF512B, DGKD, FUBP1, HDAC7, INF2, ECSIT, PHF2, ATAD3B, ABCC5, IFRD2, HAUS5, AKAP10, MYO9B, MAPKAP1, SREBF2, MAN1B1, XAB2, PSEN2, PIF1, GIT1, TTC7B, JRK, ZFTRAF1, ZNF142, NCOR1, CNNM3, AGPAT3, REXO1, MEN1, ZNF445, PLCXD1, MAST2, LEMD2, SCMH1, CUL7, BAIAP2L1, GGA3, CC2D1A, DST, AKAP17A, PLEKHH3, ABCD4, GMEB2, ZC3H4, ANO8, DNM1, PLXNA3, UNC5B, DNAJC25, LONP1, PIP4P1, INPP4A, ZNF316, PLCB3, NOTCH3, NCLN, HACL2, KANK2, PASK, RPS6KB2, SLC9D1, FLAD1, ZCCHC9, ARAP1, AGPAT4, ZNF598, USP36, ZNF444, FANCG, ZNF212, BRD1, TRMT2A, NLE1, FKBP11, GMPPB, RECQL4, NPTX1, ATP13A2, MTHFSD, NOTCH1, FGFR1, KHDC4, SCYL1, KCTD1, ZFHX3, UBN1, MEF2D, EFNB2, MAP2K7, TCF25, DMWD, ATXN7L3, HMGXB3, GAA, PPP1R15A, DUS1L, KLHDC4, TCF4, SKI, IRGQ, SPTBN2, MPRIP, LAMA3, CDK5RAP1, POMT1, RREB1, GGA1, ERF, FAM193B, EXOSC6, DENND4B, RNF10, WDR62, TRIM41, ULK3, FHIP1B, ARHGDIA, KANSL3, OTUD7B, SNX29, MADD, AMFR, QSOX2, TJAP1, FHIP2A, DDX41, AKAP8, EMC9, SENP6, GOLGA3, KCTD15, TXNDC11, CSPG5, BAHCC1, LDB1, PCSK7, CHD2, SLC26A6, CLIP1, MYBL2, AGO1, DIPK1B, POC1A, STX10, TUB, UNK, WDR45B, ABHD12, WDR59, MAU2, RARA, HECA, PTPRF, MAN2C1, CSNK1D, MECR, ANAPC2, NPHP4, TBC1D10B, QTRT1, ULK1, NOP53, SLC38A10, DEF8, NUMBL, CHTF18, RC3H1, C19orf44, AMBRA1, NFIC, WDR90, WIZ, SPOUT1, JUND, NKRF, EPHB4, PAK4, AKT1S1, RAD54L2, GNA11, BICD2, DHX37, DOT1L, VRK3, MRNIP, MAPK8IP3, MTSS2, CEP250, KIAA0753, STRIP1, CERCAM, ABL1, ARFGAP2, TSEN54, TSC2, SRA1, UCK1, SNX11, FBXW5, CCDC57, TIMM29, RCCD1, FAM168B, POFUT2, KIF7, BCAT2, IQGAP3, ZNF182, BPTF, XPO6, DAB2IP, DOCK3, PLA2G12A, ZBED4, GPC1, ACACB, SAMD11, DPP9, L3MBTL2, TBC1D9, ELL, CCNL2, NT5DC2, NSD2, FPGS, SNX13, FOXRED1, FAM3A, CELSR1, PPARGC1B, BCAR1, SELENOO, ENOSF1, SNAPC4, ADAT2, GGT7, PAXBP1, GATD1, TNK2, GBA2, DROSHA, FASTK, RHBDD3, PGAP6, GUSB, EIF4G3, RABL6, ANKRD11, NAXD, NCKAP5L, ASCC2, TOP3A, PRKRIP1, KMT2B, MIIP, TAB1, TYK2, ANKS6, SLC6A8, UBE2J2, BAG1, NKTR, ZNF768, PPP1R14B, CNNM2, LZTR1, JARID2, TAF1C, MGRN1, INTS1, POM121C, HOXD11, TTLL12, NOP2, SLC27A4, SH3BP5L, INO80, DIP2C, SLC29A2, TRAF3, CERK, EEF2K, KMT2D, DENND5A, PTGES2, ZCCHC14, AXIN1, ZMIZ1, ARHGEF11, RAD52, TMUB1, TONSL, ARAF, PREB, SEMA4D, IQSEC1, PISD, RBM5, NADSYN1, TNRC18, ZNF592, PLAGL1, SOX12, SLC7A5, PELP1, HCFC1, TMEM184B, PARP6, ENTPD6, BRD9, NUP210, FAM171A1, ATG2A, RAB34, EXT1, CYTH1, ATP8B2, PRKCZ, FBXW7, DEDD2, TBC1D14, HPS1, ZDHHC7, FAM193A, DDX17, XRCC2, DNM2, CEP89, PXDN, IBA57, PLEKHH1, ASB6, PKN1, BICRA, ATXN1, NCKIPSD, HDAC5, ZSCAN25, TSC1, ABCC10, PTPRS, ERCC2, TRAPPC10, SLC43A1, PHF8, LAMTOR5, PER1, DMPK, AUTS2, ZNF746, BOP1, MINK1, HOXB3, FZD8, TAF4B, STK25, ZNF335, TM9SF4, FBRS, CECR2, ANKRD40, FOXM1, ESRP2, RUSC1, TROAP, FBXO9, CENPT, VASP, POMT2, ADCK2, TBC1D2B, RANBP3, CARS2, NPRL3, KLHL22, UBE3B, HPS5, MYO18A, MAP3K3, SMAD6, VPS4A, JAG2, SV2A, EIPR1, AGAP1, LAMA5, MGAT4B, PLCG1, E2F1, CAMKK2, POLR3E, FMNL2, MYBBP1A, ANKMY1, TNRC6C, METTL1, TSPYL2, DDIT3, NBEAL2, CAPN15, RPSA, TLE3, GRK6, MAFG, TYSND1, FBXO46, BRPF1, ZDHHC3, TRIM65, CPSF4, TBC1D16, GAK, GPN2, PRR12, NACC1, C6orf62, ZDHHC6, RUBCN, TBC1D13, PCNX2, RIMKLB, AP5B1, TSHZ1, RIC8A, SAMD4B, PFKL, DHCR24, GRK2, DDX11, DNAJC5, NEK4, GAS1, RIPK4, INPP5E, STARD7, OBSL1, FKBP15, PABPC1L, TMEM63A, MICALL1, DVL1, MIDEAS, WDR4, ATN1, PLEC, SLC75A1, ASPNAT, PCGF3, PRRC2B, RNF126, ADCY6, MCRIP1, TCF3, WNK2, ACAD8, PPP1R37, ANKLE2, KDM5A, SFI1, MYH14, ZSWIM8, OTUD3, LRP5, DHX34, MRI1, SLC25A23, PLCD3, EVL, MAN1A1, CPSF1, PHC2, KATNB1, GPR108, PIEZO1, PABPN1, SCAP, ADCY9, NR2F6, PKP4, SCARF2, TRIO, NIBAN2, MBD1, SREBF1, DUSP7, TAF3, CHPF2, MAPK12, DGCR8, SNX8, UBXN6, CABIN1, PLXNA1, KRABD3, RBM15B, RUSF1, CPAP, ZIC2, SLC35F5, TENT4A, PPP6R2, RFX1, FAM174C, MIDN, IFFO1, FYCO1, LTBP3, TRMT1, SBF1, PPM1F, PTPRU, SLC26A11, ASXL1, CDC42EP1, CAMKK1, NCOR2, BPNT2, EZH1, ZNF263, DENND1A, GATA2, BAZ2B, SYP, TTC28, ZDHHC8, MATCAP1, RERE, SMG6, TMEM94, NLGN2, SGSM3, RANBP10, FBXO42, MEGF8, YIPF2, EPHA2, DPH7, TET3, MAP7D1, KMT2A, RCC1L, ARID3A, CENPB, METTL25B, ATP11A, TTC3, USF2, PHLPP2, TTL, TRMT5, TUBGCP6, TRMO, BSDC1, FAM171A2, PITX1, XYLT2, CCDC88C, FAM53C, SLC23A2, ZBTB7A, FUZ, MGAT1, SESN2, SNX10, GCN1, FAM219A, AKT2, SUGP2, PACS2, DUS3L, MZT2A, PHF12, SPEN, RBM20, IRF2BP2, RPUSD1, GSE1, NADK, MSL1, ADGRL1, MDM4, KIF18B, NUBP2, NOA1, PCSK6, MTF1, ASAP1, RAF1, ZNFX1, PKMYT1, MICAL3, ZC3H7B, STAT5B, TBC1D32, KIF1C, BRAT1, CDCA5, SMO, SGSH, MXD4, MLLT1, PHYKPL, RPAP1, CDIPT, ZNF646, LIMK1, FAM204A, PVR, ZNF74, EXOC7, SSH1, SIPA1L2, SH3GLB2, TPRA1, PHKG2, NPLOC4, USP20, YDJC, ZFYVE26, CEP95, INTS11, SATB2, PRKD2, PKN3, MTCL2, KLHL21, TTYH3, SETD1B, CYTH2, PDPK1, SCAF1, PTPN3, ARFRP1, PPRC1, TBC1D9B, TRIM11, POLG, KDM2B, MBD2, SZT2, CEP164, ATP9A, RNPS1, MYO9A, PHACTR2, LIG1, RSRP1, TWNK, PCIF1, SLC29A1, LETM1, CEBPZ, GOLGA1, CCNL1, KAT2A, SYVN1, RNF168, TFE3, ACTR1B, TICRR, SLC35D1, VPS51, NSMF, POLD1, CTDSPL, ZZEF1, KRI1, RNF149, DDX51, FANCA, RNF123, TTLL5, HECTD4, MAVS, CNOT12, ESPL1, CLUH, ERCC3, RRP12, LMNB2, PI4KA, PLXNB2, RNF40, CIC, PFKFB3, TRIM8, TRMT44, EHMT1, RTKN, FBXL18, CLASRP, RPTOR, NCS1, DBF4B, PLEKHM2

Column: pnas.2519235123.sd05.xlsx-ER-proximal_Tg_translatome-Ensemble_Gene_ID; pnas.2519235123.sd05.xlsx-Z-score-Ensemble_Gene_ID; pnas.2519235123.sd06.xlsx-Total_translatome-Ensemble_Gene_ID
Genes (328): TRUB1, SRI, ELOVL1, SELENOS, WDR5, SNRPD2, VMP1, PSMD11, H2BC5, ELMOD2, PSMB1, IMPACT, MIEF1, SLC38A2, EXOSC10, UXT, PRKCSH, RPL36AL, H3C7, RAC1, SF3B6, FIS1, POMP, LAPTM4A, RPN2, TROAP, MRM2, PIAS4, ATF4, CENPW, GMNN, H1-4, TFRC, PSAP, DMAP1, UFL1, ILKAP, PAF1, DEGS1, CANX, KDELR1, SLC5A6, NME6, TBP, UGGT1, PSMG1, ACAD8, PRDX4, NPM1, ARSK, EBP, H2AX, UBC, UBA5, CDC23, AARS1, DAD1, CXXC1, EMP3, APLP2, YWHAB, GRPEL2, FOXC1, TNPO2, CALU, AGA, CTSL, CLGN, NCR3LG1, MPLKIP, COMMD4, AP2B1, MED8, TXNDC9, ATP6AP1, PCBP1, POLR1E, TMEM50A, CCDC124, STT3A, OSTC, SSR2, BTN2A1, ITM2C, SEC61A1, RNF181, RPS24, TGOLN2, DHX15, CCDC47, H2BC21, RPS15, UFSP2, COX7A2, EIF5AL1, MAGT1, TDP2, POLG2, STMN1, C1orf35, ASF1A, RPL13A, HSPA13, NDUFAF4, PLOD3, KTI12, RPA3, C19orf53, CDH24, PIGO, KLHDC4, VHL, HSPE1, CAMLG, ZC3H7B, CCDC12, AP2M1, MTCH2, FZD8, PDIA3, PIGS, CDKN3, LAMP1, CD164, NAP1L2, EMC4, GOLPH3L, JAGN1, PRKDC, DMAC2, LDHA, TM9SF3, TOMM7, ERP44, ZNF24, RABAC1, TPP1, HSP90B1, MOB1A, DOLPP1, GTF2A2, TRMT112, ATP2A2, HSBP1, H2BC13, RCN2, HNRNPA0, CTPS1, BRK1, EMC10, SAAL1, MIS12, SUPV3L1, FKBP8, TTI1, AURKA, GPC4, HAUS6, SRP68, CST3, RPS29, TIMM50, CSTF3, MRPL3, FAM32A, SERINC1, OS9, CENPX, MESD, SPCS3, LEMD2, NUP43, AMMECR1L, NKAPD1, OST4, ZNRD2, UQCR10, DDA1, MZT1, SRSF3, SMIM15, LZIC, CHP1, TMEM167B, SAFB2, PEA15, CALR, UBE2D3, NDUFB4, TCEA1, TMEM115, PTRHD1, BZW1, EBPL, RPL8, UNC50, NDUFB2, ZFAND1, PSRC1, LMAN2, NOP58, EID1, MAD2L2, OAT, ANAPC15, AP1S1, COPRS, GMFB, HNRNPC, CENPN, UQCRC1, PRPF19, CYB5R3, SNRPG, ESF1, PFDN4, CINP, COX6B1, PEX11A, BCAS2, ZNF165, PMP22, CERS2, RPL21, ATP5PD, DNMT1, GJC1, SLIRP, PTX3, ITM2B, H4C1, LBR, DYNLT1, BUD23, SEC22B, DTYMK, ASXL1, MYL6, HSPA5, PSMC6, RPN1, XPO5, RP2, POLE3, ZNHIT1, NOC3L, NPY1R, GJA1, RPL35A, SRPRB, SERPINH1, PPT1, COPG1, CTR9, TMED5, RPL3, AAMP, KCTD6, DLST, DYNLL1, MRPL27, CAPNS1, ZBTB14, AP2A1, SNRPA1, HELLS, TM9SF2, TMBIM6, DDX56, PMAIP1, TPGS2, TOR1A, ANP32A, SRPRA, SPCS1, RNF26, PRDX1, UROD, HACD3, IPO5, KIF20A, NDUFA1, UPF1, DDX20, H4C15, MTIF3, TMX1, IFIT5, EIF3CL, EIF4A3, CENPO, TMED9, MRPL49, SELENOF, DCAF11, S100A10, GTF2I, MOCS3, HNRNPM, ENPP5, LSM3, SOX2, SEC11A, SERBP1, SARAF, H1-2, TBC1D10B, RANBP6, HMGCR, H2AC6, RHOA, NIPSNAP3A, CHPF2, TMCO1, PPP2CB, ATP1A1, REEP4, ELP5, POLR3H, TMEM209, DDOST, KIF2C, PAGR1, PELP1, MGST3, SF3B4, TACO1, EIF3I

Column: pnas.2519235123.sd05.xlsx-ER-proximal_Tg_translatome-Gene_name; pnas.2519235123.sd05.xlsx-Z-score-Gene_name; pnas.2519235123.sd06.xlsx-Total_translatome-Gene_name
Genes (330): ATF4, ITM2B, PIGS, CENPO, PDIA3, EXOSC10, COX7A2, OAT, TTI1, TM9SF3, BCAS2, DDX56, SAAL1, HSPA5, AP2M1, SPCS1, GRPEL2, UBE2D3, RPN2, RPS29, RPS15, ELMOD2, PSMD11, TROAP, EMC4, ILKAP, PSMB1, SSR2, TRUB1, UBC, AP2A1, SRI, DMAC2, UQCRC1, RNF181, C19orf53, POLE3, H2AC6, AGA, PRKDC, UNC50, POLR1E, MOCS3, H2AC18, SERBP1, CYB5R3, EID1, SLIRP, ZBTB14, SEC11A, GTF2A2, GJC1, AMMECR1L, CAPNS1, ANAPC15, STT3A, DDA1, HNRNPM, HACD3, SLC38A2, LSM3, SPCS3, CTSL, RPA3, SUPV3L1, HMGCR, PTRHD1, EIF4A3, COPG1, H3C2, ATP5PD, IMPACT, TRMT112, CENPX, SAFB2, ZC3H7B, NDUFA1, NME6, MYL6, NUP43, EMP3, PAGR1, DOLPP1, CINP, ESF1, ZNF24, FAM32A, S100A10, TXNDC9, PMAIP1, MRPL49, CSTF3, DDX20, TMED5, HSBP1, TNPO2, AP1S1, PIAS4, HAUS6, CHP1, TMBIM6, PIGO, TGOLN2, C1orf35, TCEA1, NPY1R, ACAD8, TPP1, H1-2, CENPW, VHL, MGST3, SNRPD2, KIF2C, RPL36AL, SELENOF, DCAF11, TPGS2, XPO5, KLHDC4, FZD8, BZW1, ASXL1, ASF1A, GMFB, CTR9, DYNLT1, UFSP2, IPO5, CHPF2, CALR, TMEM50A, AURKA, MRPL3, RPL21, CXXC1, DMAP1, H4C15, ANP32A, H2BC5, NKAPD1, PRDX1, MPLKIP, CAMLG, GMNN, GJA1, TMX1, MTCH2, MIEF1, SMIM15, STMN1, LAMP1, EIF3I, COX6B1, H2AX, APLP2, BRK1, RPL13A, PCBP1, AP2B1, HSPA13, KIF20A, MRPL27, OSTC, UPF1, TOMM7, KDELR1, UROD, NIPSNAP3A, LEMD2, ATP2A2, ATP1A1, FKBP8, SEC22B, CLGN, MOB1A, PPT1, UFL1, SERPINH1, ENPP5, UXT, PAF1, RNF26, SF3B4, EIF3CL, LZIC, HSPE1, CENPN, SARAF, GPC4, ELP5, PSRC1, DAD1, RPS24, H1-4, PELP1, SLC5A6, H2BC21, DEGS1, LAPTM4A, HNRNPA0, ZFAND1, COPRS, DNMT1, FIS1, SOX2, HELLS, TM9SF2, DLST, NOC3L, HNRNPC, SRPRA, TMEM167B, CCDC12, OST4, EMC10, EBP, HSP90B1, MAD2L2, H2BC13, SRSF3, GOLPH3L, BTN2A1, ZNF165, POLR3H, EBPL, BUD23, UBA5, UQCR10, ITM2C, DTYMK, IFIT5, MZT1, LDHA, CANX, YWHAB, EIF5AL1, TFRC, RPL35A, PSMC6, SF3B6, AAMP, CERS2, RP2, FOXC1, ELOVL1, SRP68, CD164, JAGN1, NDUFB2, LMAN2, SEC61A1, RANBP6, ARSK, POMP, RAC1, RHOA, CDC23, VMP1, DHX15, POLG2, MED8, MAGT1, TBC1D10B, SNRPA1, GTF2I, RPL8, PMP22, CTPS1, RABAC1, CDKN3, ATP6AP1, PRDX4, OS9, REEP4, MESD, TMEM209, RPN1, PFDN4, MIS12, ERP44, NCR3LG1, TMEM115, SERINC1, WDR5, TBP, KTI12, NDUFAF4, PLOD3, CCDC124, NPM1, PRKCSH, NDUFB4, COMMD4, NOP58, MTIF3, CALU, PRPF19, SRPRB, PSMG1, SNRPG, TIMM50, ZNRD2, DYNLL1, PEA15, CDH24, PPP2CB, PTX3, CCDC47, LBR, NAP1L2, RCN2, TACO1, KCTD6, CST3, MRM2, PSAP, TMCO1, DDOST, UGGT1, ZNHIT1, TMED9, H4C1, RPL3, PEX11A, H3C7, TOR1A, SELENOS, AARS1, TDP2

Column: pnas.2519235123.sd06.xlsx-mRNA_overlap-Ensemble_Gene_ID; pnas.2519235123.sd06.xlsx-mRNA_overlap-Gene_name
Genes (103): MIS12, TFRC, TCEA1, CALR, TIMM50, OSTC, PLOD3, RNF26, SERPINH1, PIGS, ATP6AP1, RPN1, SARAF, PAGR1, PDIA3, HACD3, EMC10, MOB1A, HAUS6, CALU, RPL36AL, DDOST, TBC1D10B, COPG1, MAGT1, UGGT1, ZNF24, ZNHIT1, REEP4, MED8, RANBP6, EMP3, UBA5, STT3A, RPL8, APLP2, SEC61A1, SRP68, ANP32A, OS9, TM9SF2, LMAN2, TMED5, PSMG1, ZNF165, AARS1, ERP44, HSBP1, UFL1, NME6, PELP1, SELENOF, HELLS, AAMP, DAD1, ATF4, LEMD2, ATP2A2, RNF181, CCDC124, SRPRB, UQCRC1, GJC1, KDELR1, RPN2, CCDC12, TM9SF3, FIS1, CANX, HSP90B1, MESD, SRPRA, DDX56, PMP22, ZFAND1, SELENOS, PPT1, NUP43, TMED9, BZW1, MIEF1, PRPF19, TMEM115, HSPA5, PRDX1, CHPF2, SSR2, SLC38A2, STMN1, ZNRD2, TACO1, HSPA13, DOLPP1, RABAC1, S100A10, GMFB, HSPE1, H2AX, KLHDC4, LDHA, PCBP1, SPCS3, HNRNPA0

Column: pnas.2519235123.sd06.xlsx-ER_proteome_overlap-Ensemble_Gene_ID; pnas.2519235123.sd06.xlsx-ER_proteome_overlap-Gene_name
Genes (66): RPL3, SNRPD2, LDHA, PRKCSH, ATP2A2, PLOD3, CHPF2, CLGN, OS9, PDIA3, SEC61A1, TFRC, HNRNPM, CALR, HNRNPA0, HSP90B1, PRDX1, PCBP1, MESD, CTPS1, HELLS, TOR1A, HSPE1, SERBP1, CANX, PRDX4, ATP1A1, HAUS6, IPO5, LMAN2, RPN2, NPM1, ERP44, RPL8, SAFB2, TMED9, LBR, HSPA5, TMX1, CALU, PRKDC, UGGT1, DHX15, TDP2, RPN1, GTF2I, ATP6AP1, SERPINH1, TMED5, UPF1, DDX20, RCN2, STT3A, APLP2, DDOST, SRPRA, GPC4, PSAP, HSPA13, AARS1, RPL13A, EXOSC10, CCDC47, SPCS3, PIGO, SRP68

Column: pnas.2519235123.sd06.xlsx-MRF_overlap-Ensemble_Gene_ID; pnas.2519235123.sd06.xlsx-MRF_overlap-Gene_name
Genes (38): CANX, TMX1, PIGS, HSP90B1, CHPF2, LDHA, TOR1A, TFRC, PRDX1, PRDX4, OS9, SPCS3, STT3A, CALR, JAGN1, PDIA3, PLOD3, MAGT1, CCDC47, PRKCSH, LMAN2, RPN2, CALU, SERPINH1, UGGT1, ATP6AP1, HSPA13, TM9SF2, TMED9, PSAP, ERP44, DDOST, APLP2, RPN1, RCN2, HSPA5, SEC61A1, MESD
